Paper: PMC12961043
Gene lists read by software from the paper's tables and supplementary files (Rummagene). Names were converted to human gene symbols, whatever the organism studied; row order is not kept.

Column: 41698_2026_1307_MOESM3_ESM.xlsx-cNMF_top_genes-cNMF_7
Genes (93): AHNAK2, AKR1B1, ANXA2, ANXA4, ARHGAP29, BACE2, CALM2, CAVIN3, CCL20, CCN1, CD47, CD79B, CDH19, CEACAM7, CFD, CLDN10, COL6A2, CRP, CTHRC1, CXCL1, CXCL2, CXCL6, CXCL8, CYBA, CYP1B1, DCDC2, DEFB1, DMKN, FBXO2, FXYD2, FXYD5, GYPC, H2AC25, HSPB1, ID1, IER2, IFI16, IFI27, IFI6, IFITM2, ITIH5, JUNB, KRT16, KYNU, LBP, LGALS3BP, LMNA, LY96, MMP7, MYL9, NNMT, PCSK1N, PFN1, PLPP2, PMP22, PRRX1, PTGDS, RHOV, RPL13, RPL26, RPS15, RPS16, RPS27, S100A11, S100A3, S100A4, S100A6, SERPINE2, SLC16A3, SLC25A6, SLPI, SMYD3, SNX10, SPHK1, SPIB, SPINT1, SPINT2, SPP1, SYCE1L, TAGLN2, TESC, TGFB2, TIMP1, TM4SF18, TMEM45A, TMSB4X, TNFRSF18, TPM4, TRADD, TUBA1A, VIM, VTCN1, WFDC2

Column: 41698_2026_1307_MOESM3_ESM.xlsx-cNMF_top_genes-cNMF_14
Genes (85): ABHD12B, ADA2, AKAIN1, AMACR, APCDD1, ASCL2, ASCL5, ASPSCR1, ATP5F1B, ATP5F1E, ATP5MC2, ATP5MG, ATP5PB, ATP6V0C, BAMBI, BCAM, BEX3, BGN, CD7, CD8B, CHGB, CPLX2, CST3, CT45A1, DEFA5, DKK1, DKK2, DLX2, ELOC, ENPP3, FBLN1, FSCN1, FTHL17, FZD10, GDAP1L1, GSTM2, HS3ST4, LARGE2, LHFPL6, LHX1, LINGO1, LIX1, LY6K, MCRIP1, MEST, MFAP2, MFNG, MME, MMP11, MXRA8, MYH7B, NECTIN1, NKD1, NOTUM, NPB, OPRK1, OR51E1, PNMT, PODXL2, PPP1R1B, PPP1R2C, PRAME, PTN, PYCR1, RACK1, REX1BD, RTL8C, SCG2, SELENOH, SELENOM, SLC13A3, SLIT3, SMIM26, SNORC, SNTG1, SRARP, SRRM3, ST8SIA3, STMP1, TAC1, TMX4, TRAPPC9, TSPAN5, WNT6, ZNF503

Column: 41698_2026_1307_MOESM5_ESM.xlsx-Endothelial_subtypes_DEGs-gene
Genes (843): A2M, ABCG2, ABL2, ACE, ACKR1, ACP5, ACTA2, ACTB, ACTG1, ACTN1, ADAM15, ADAMTS1, ADAMTS4, ADAMTS6, ADAMTS9, ADAP2, ADD3, ADGRF5, ADH1B, ADIRF, ADISSP, ADM, AEBP1, AFDN, AGT, AGTR1, AHNAK, AIF1L, AKAP12, AKAP19, AKR1B1, ALB, ALDH1A1, ALPL, AMBP, AMD1, ANGPT2, ANGPTL2, ANLN, ANPEP, ANXA3, AP2S1, APLN, APLNR, APOA1, APOA2, APOC1, APOC3, APOE, APOH, APOLD1, ARGLU1, ARHGAP15, ARHGAP18, ARHGAP29, ARHGEF17, ARID5A, ARID5B, ARL15, ARL6IP1, ASPM, ASPN, ASRGL1, ATF3, ATP13A3, ATP1A1, ATP1B3, ATP2A3, ATP5F1A, ATP5F1B, ATP5F1C, ATP5F1D, ATP5F1E, ATP5IF1, ATP5MC1, ATP5MC2, ATP5MC3, ATP5ME, ATP5MF, ATP5MG, ATP5MJ, ATP5MK, ATP5PB, ATP5PD, ATP5PF, ATP6V0C, AURKB, AXL, AZIN1, B3GNT5, BAIAP2, BEX3, BGN, BHLHE40, BIRC3, BIRC5, BMPER, BMX, BTG2, BTNL9, C11orf96, C1QTNF1, C1R, C1S, C1orf54, C7, CA2, CACYBP, CALCRL, CALD1, CALM2, CALM3, CAMK2N1, CARHSP1, CAV1, CAVIN1, CAVIN2, CAVIN3, CCDC85B, CCL14, CCL2, CCL21, CCL23, CCN1, CCN2, CCNA2, CCNB1, CCNB2, CCNL1, CD14, CD200, CD276, CD320, CD36, CD4, CD55, CD58, CD83, CD9, CDC20, CDC42BPA, CDH6, CDK1, CDKN1A, CDKN3, CEBPB, CEBPD, CEMIP2, CENPF, CENPK, CENPM, CENPN, CENPW, CETP, CFAP36, CFH, CFP, CHCHD10, CHST15, CKAP2, CKS1B, CKS2, CLDN5, CLEC11A, CLEC1B, CLEC3B, CLEC4G, CLEC4M, CLMN, CLSPN, CLU, CMIP, CNKSR3, CNN3, COL14A1, COL15A1, COL18A1, COL1A1, COL1A2, COL3A1, COL4A1, COL4A2, COL5A1, COL5A2, COL6A1, COL6A2, COL6A3, COL8A1, COLEC10, COLEC11, COMT, COPS9, COTL1, COX4I2, COX5B, COX8A, COXFA4L2, CPE, CPM, CRHBP, CRIP1, CRIP2, CRISPLD2, CRYAB, CRYBG3, CSRNP1, CSRP2, CST3, CSTB, CTHRC1, CTNNAL1, CTSD, CTSL, CTTNBP2NL, CX3CL1, CXCL12, CXCL14, CXCL16, CXCL2, CXCL3, CXCR4, CYBA, CYGB, CYP1B1, DAB2, DCN, DDIT4, DEK, DEPP1, DHFR, DIPK2B, DKK2, DLC1, DLGAP5, DNAJA1, DNAJB1, DNASE1L3, DNTTIP2, DTYMK, DUSP1, DUSP23, DUSP5, DUT, DYNC1H1, DYSF, ECM1, EDN1, EDNRA, EDNRB, EFEMP1, EFHD1, EFNB2, EGR1, EHD3, EIF4EBP1, ELN, ELOB, ELOC, EMILIN1, EMP1, EMP3, ENG, ENPEP, ENPP2, EPS8, ERBIN, ESM1, EXOC3L2, EXOC6, F8, FABP1, FABP5, FAM107A, FAM162B, FAM167B, FAM241A, FBLIM1, FBLN2, FBLN5, FBN1, FCGR2B, FCGRT, FCN2, FCN3, FGL2, FHL2, FILIP1L, FKBP5, FLNA, FLT1, FN1, FOS, FOSB, FOXC1, FOXM1, FRZB, FSCN1, FTL, FXYD1, FXYD6, G0S2, GABARAP, GABARAPL1, GABRD, GADD45A, GADD45B, GAPDH, GEM, GGH, GGT5, GJA1, GJA4, GJA5, GLUL, GMFG, GMNN, GNB2, GNG2, GPM6A, GPX1, GPX3, GRB10, GSN, GTF2B, GTSE1, GUCY1A1, GUCY1A2, GUCY1B1, GYPC, H2AZ1, H2AZ2, H3-3B, H4C3, HAPLN3, HBA2, HBB, HBEGF, HECW2, HELLS, HELZ2, HERPUD1, HES1, HEY1, HEYL, HGF, HHIP, HIGD1B, HIPK2, HLA-DQB1, HMGB1, HMGB2, HMGB3, HMGN1, HMGN2, HMMR, HP, HSD17B12, HSPA1A, HSPA1B, HSPA6, HSPA8, HSPG2, HSPH1, HTRA1, ICAM1, ICAM2, ID2, ID4, IER3, IFI27, IFI44L, IFI6, IFIT3, IFITM1, IFNGR1, IGF2, IGFBP3, IGFBP4, IGFBP5, IGFBP7, IL11RA, IL1R1, IL32, IL33, IL6, IL6ST, INMT, INSIG1, INSR, IRF1, ISG15, ISYNA1, ITGA1, ITGA2, ITGA7, ITM2A, ITM2C, ITPKC, ITPRID2, ITPRIP, IVNS1ABP, JAG1, JAG2, JAM2, JCAD, JPT1, JUN, JUNB, JUND, JUP, KANK2, KCNE3, KCNJ2, KCTD12, KDM6B, KDR, KIF20B, KIFC1, KLF2, KLF4, KLF6, KLF9, KLHL23, KRT18, LAMA4, LAMB1, LAMC1, LBH, LCN6, LDHB, LDLR, LEPR, LGALS1, LGALS3BP, LGMN, LHFPL6, LIFR, LIMA1, LIMS1, LITAF, LMCD1, LMNA, LMNB1, LOX, LOXL2, LPAR6, LTBP4, LTC4S, LUM, LXN, LY96, LYPD2, LYVE1, MAD2L1, MAF, MAN1A1, MAN1C1, MAP1B, MAP3K7CL, MAP4, MARCKS, MARCKSL1, MASP1, MAST4, MATN2, MCAM, MCM7, MCRIP1, MCTP1, MECOM, MEF2C, MEIS2, MEST, MET, METTL26, MFAP4, MFGE8, MGP, MIDN, MKI67, MLEC, MLKL, MMP2, MMRN1, MMRN2, MPZL2, MRC1, MRPL33, MS4A6A, MT-ATP8, MT-CO1, MT-CO2, MT-CYB, MT-ND4L, MT-ND5, MT-ND6, MT1A, MT1E, MT1M, MT1X, MT2A, MTHFD2, MTLN, MYADM, MYC, MYH11, MYH9, MYL9, MYLK, MYO1B, MYO6, MZT2A, MZT2B, NAMPT, NBDY, NBEAL1, NCOA7, NDRG2, NEBL, NECTIN2, NEDD9, NFATC1, NFKBIA, NHERF2, NID2, NME2, NNMT, NOP53, NOSTRIN, NOTCH3, NOTCH4, NPC2, NPR3, NQO1, NR1H4, NR2F1, NR2F2, NR4A1, NR4A2, NRP1, NRP2, NSD3, NTS, NUAK1, NUCKS1, NUDT4, NUPR1, NUSAP1, OCIAD2, OIT3, OLFM1, OLFML3, PALLD, PALMD, PAXX, PBK, PCDH12, PCLAF, PCNA, PCOLCE, PCSK5, PDCD4, PDGFD, PDGFRA, PDGFRB, PDK4, PDLIM3, PDZD2, PECAM1, PELI1, PFN1, PGF, PHF19, PHLDA1, PI16, PKM, PLA2G5, PLAC8, PLAC9, PLAT, PLAU, PLCG2, PLEC, PLIN2, PLLP, PLPP1, PLPP3, PLS3, PLTP, PLVAP, PLXDC1, PMAIP1, PNP, PNRC1, PODXL, PPA1, PPIA, PPP1R14A, PPP1R15A, PRAP1, PRC1, PRCP, PRELP, PRSS23, PTGDS, PTGIS, PTGS1, PTGS2, PTH1R, PTMS, PTN, PTP4A3, PTPA, PTTG1, PXDN, QPCT, RAB13, RAB5A, RACK1, RAMP1, RAMP2, RAMP3, RAN, RANBP1, RARRES2, RASD1, RASGEF1B, RASGRP3, RBP1, RBP4, RBP7, RCAN1, RCAN2, RDX, RELN, REX1BD, RFK, RFLNB, RGCC, RGS16, RGS3, RGS5, RHEB, RHOB, RHOC, RIPOR1, RND1, RND3, RNF144B, RORA, RPA3, RPGR, RPL12, RPL13A, RPL17, RPL26, RPL31, RPL36, RPL36A, RPL37, RPL37A, RPL38, RPS17, RPS18, RPS19, RPS2, RPS27L, RPS29, RPS6, RRM2, RTF2, RTL8A, RTL8C, RTRAF, S100A6, S1PR1, SAT1, SCGB3A1, SDC2, SELE, SELENOF, SELENOH, SELENOK, SELENOM, SELENON, SELENOP, SELENOS, SELENOW, SELP, SEM1, SEMA3G, SEMA4A, SERPINA1, SERPINB1, SERPINB9, SERPINE1, SERPINE2, SERPINF1, SERPINH1, SERTAD1, SGK1, SH3BP5, SHANK3, SHC1, SIPA1L2, SIVA1, SKA2, SLC14A1, SLC2A3, SLC40A1, SLC45A4, SLC6A6, SLCO2A1, SLCO4A1, SMAD1, SMC4, SMIM26, SMOC2, SMTN, SNCG, SNRPD1, SOCS2, SOCS3, SOD2, SOD3, SORBS2, SOS1, SOX18, SOX4, SPARC, SPARCL1, SPC24, SPC25, SPON2, SPP1, SPRY1, SPTAN1, SRGN, SRP14, SRPX, SRSF7, SSUH2, ST6GAL1, STAB1, STAB2, STAT3, STC1, STEAP4, STMN1, SULF1, SYNJ2, SYNPO2, TACC1, TACC3, TAGLN, TBX2, TCEAL9, TCIM, TFF3, TFPI, TFPI2, TGFBR2, TGFBR3, THBD, THBS1, THBS2, THSD7A, THY1, TIMP1, TIMP3, TIPE1, TK1, TLCD4, TLE4, TM4SF1, TM4SF18, TM6SF1, TMEM100, TMEM106C, TMEM204, TMEM255B, TMEM70, TMEM88, TMSB4X, TNFAIP3, TNFRSF4, TOP2A, TP53I11, TPM1, TPM2, TPPP3, TPT1, TPX2, TRIB1, TRIR, TROAP, TSC22D1, TSC22D3, TSHZ2, TSPAN15, TSPAN2, TTR, TUBA1A, TUBA1B, TUBA1C, TUBB, TUBB4B, TUBB6, TUBG1, TYMS, TYROBP, UACA, UBA2, UBE2C, UBE2S, UBE2T, UFD1, UHRF1, UNC5B, UQCC2, UTRN, VAMP5, VCAM1, VCAN, VEGFC, VIM, VMO1, VMP1, VSIR, VTN, VWA1, VWF, YBX3, YWHAH, ZBTB16, ZC3HAV1, ZEB2, ZFAND2A, ZFAND5, ZFP36, ZMAT3, ZNF331, ZWINT
